Paper: PMC6832787
Source: Rummagene, which extracts columns of genes from supplementary tables. Genes are given as human symbols even where the study used another organism, and not in the table's order.

Column: v1.xml-Table_3-Gene
Genes (17): MYH7, PUS3, ACTC1, F13A1, AIRE, TANGO2, TRNT1, ATP1A3, COL4A4, MECP2, PCDH19, NALCN, BTK, RYR2, TBCD, ACVRL1, KCNQ1

Column: v1.xml-Table_4-Causal_Gene
Genes (15): ACTC1, KCNQ1, ACVRL1, PCDH19, BTK, F13A1, TANGO2, MYH7, MECP2, COL4A4, NALCN, TBCD, AIRE, TRNT1, RYR2
